Paper: PMC12033319
Gene lists read by software from the paper's tables and supplementary files (Rummagene). Names were converted to human gene symbols, whatever the organism studied; row order is not kept.

Column: 41467_2025_59192_MOESM7_ESM.xlsx-Fig_4b-Protein_symbol
Genes (13): CD36 CPT1A CPT1B EEF2 ELAVL1 FBP2 GYS1 PFKL RAB10 RAB11B RAB14 RAB2A SLC2A4

Column: 41467_2025_59192_MOESM7_ESM.xlsx-Fig_6a-Protein_symbol
Genes (12): ACADL ACADM ACADS ACAT1 ACOX1 ACSL1 CPT1B CPT2 ECI1 ECI2 HADHA HADHB
